Paper: PMC8128262
Gene lists read by software from the paper's tables and supplementary files (Rummagene). Names were converted to human gene symbols, whatever the organism studied; row order is not kept.

Column: pone.0251684.s009.xlsx-1_WT_vs_L317P_interactome-Dataset_S2_1; pone.0251684.s009.xlsx-3_WT_interactome-Dataset_S2_3; pone.0251684.s009.xlsx-4_L317P_interactome-Dataset_S2_4
Caption: for wild-type and/or L317P ARHGAP36 that were observed across three biological replicates (Fig 5B, **S2 Dataset**)  Wild-type and L317P ARHGAP36 isoform 2 interactomes.(XLSX)  Click here for additional data file
Genes (560): ABCE1, ACAA2, ACTB, ADNP, ADRM1, AEBP1, AHCTF1, AHNAK, AHNAK2, AIFM1, AKAP11, AKAP8, ALYREF, AMBRA1, AMFR, ANXA1, ANXA2, ARHGAP36, ARHGEF2, ARL10, ARL6IP4, ARMCX2, ASPH, ATP2A2, ATP5F1A, ATP5F1B, ATP5F1C, ATXN2, AUP1, AVEN, AXL, BAG2, BAG3, BCLAF1, BDNF, BNC1, BOP1, BSG, CAD, CALD1, CALM1, CALU, CANX, CAPN2, CAPRIN1, CAVIN1, CAVIN2, CAVIN3, CAVIN4, CCAR2, CCDC137, CCN1, CCN2, CCT2, CCT3, CCT4, CCT5, CD109, CDC42EP1, CDC42SE2, CDC5L, CEBPZ, CEP170, CFL1, CHCHD3, CHD4, CHERP, CHTOP, CIRBP, CKAP4, CLPB, COXFA4, CPSF2, CPSF3, CSPG4, CTNNA1, CYC1, CYCS, DAP3, DDOST, DDX1, DDX17, DDX21, DDX3X, DDX5, DDX54, DEGS1, DHX9, DIDO1, DKC1, DLK1, DNAJA1, DNAJA2, DNAJA3, DNAJB11, DOCK7, DPF2, DPM1, DYNC1H1, EEF1A1, EEF1G, EFEMP1, EFTUD2, EHMT1, EHMT2, EIF3A, EIF3B, EIF3C, EIF3D, EIF3E, EIF3F, EIF3G, EIF3H, EIF3I, EIF3L, EIF3M, EIF4A1, EIF4B, EIF4G1, ELOB, ELOC, EMD, EPB41L2, EPB41L3, ERBB2, ERH, ERLEC1, EWSR1, FADS1, FAM111A, FAM120A, FAM131B, FAM133B, FAR1, FARP1, FARP2, FAT1, FAU, FBL, FBLN2, FBLN5, FEZ2, FIP1L1, FKBP10, FKBP8, FLII, FMR1, FRMD4A, FTSJ3, FUS, G3BP1, G3BP2, GAPDH, GASK1B, GATAD2A, GATAD2B, GFPT1, GIGYF2, GLUD1, GMPS, GNB4, GNL2, GPR149, GRAMD4, GRB10, GRN, GRWD1, GTF2I, GTF3C5, GTSE1, H1-2, H1-3, H1-4, H1-5, H2AC12, H2AC20, H3C2, H4C1, HADHA, HAUS6, HAX1, HECTD1, HIGD1A, HMGA1, HMGA2, HNRNPA0, HNRNPA1, HNRNPA2B1, HNRNPA3, HNRNPAB, HNRNPD, HNRNPF, HNRNPH1, HNRNPK, HNRNPL, HNRNPM, HNRNPR, HNRNPU, HNRNPUL2, HOXA5, HSD17B12, HSP90AA1, HSP90AB1, HSP90B1, HSPA5, HSPA8, HSPA9, HSPB8, HSPD1, HUWE1, IDH3B, IFITM3, ILF3, IMMT, INF2, IPO9, IQGAP1, IQSEC1, JAK1, JUN, KANK2, KCMF1, KHDRBS1, KIRREL1, KPNB1, LARP1, LARP4, LMO7, LNPK, LOX, LOXL1, LRP1, LRRC41, LSM14A, LTBP1, MAGED1, MAGED2, MANF, MAP1B, MAP3K19, MAP7D1, MAPKAP1, MARCHF7, MATR3, MBD3, MCM3, MCM5, MICAL2, MKI67, MLF2, MMP14, MOGS, MRPL16, MRPS15, MRPS2, MRPS26, MRPS28, MRPS31, MRPS34, MRPS35, MRPS5, MRPS6, MRPS7, MRPS9, MT-CO2, MTA2, MYBBP1A, MYH9, MYL6, MYO5A, MYO9B, MYOF, NACC1, NAF1, NAP1L1, NAT10, NCAPH, NCOA5, NDUFA9, NDUFS1, NDUFS7, NFIX, NFX1, NISCH, NOB1, NOLC1, NOM1, NONO, NOP10, NOP14, NOP2, NOP56, NOP58, NOTCH2, NPM1, NPM3, NSUN2, NUCLEOLIN, NUFIP2, NUMA1, NUP93, OSBPL3, P4HA1, PABPC1, PABPN1, PCBP1, PCDH18, PCDHGB2, PCDHGC3, PCMT1, PCMTD2, PCOLCE, PDIA3, PDZRN3, PEAK1, PELP1, PES1, PEX5, PHB2, PHLDB1, PIH1D1, PJA2, PLEC, PLRG1, PNKD, PNN, PNO1, POLDIP3, POLR1A, POLR1C, POLR2A, POLR2B, POM121, POP1, PPFIBP1, PPIG, PPM1G, PPP6C, PPP6R1, PPP6R3, PREPL, PRKACA, PRKACB, PRKCA, PRKCI, PRPF19, PRPF3, PRPF31, PRPF6, PRPF8, PRRC2A, PRRC2B, PRRC2C, PRRX1, PSMC1, PSMC2, PSMC3, PSMC4, PSMC5, PSMD1, PSMD11, PSMD14, PSMD2, PSMD4, PSMD6, PSMD7, RACGAP1, RAF1, RAN, RANBP2, RBBP4, RBBP7, RBFOX2, RBM14, RBM17, RBM26, RBM27, RBM3, RBM39, RBM6, RBM7, RCN1, RCN2, RCN3, RIF1, RIOK1, RLIM, RNASE1, RNH1, RNMT, RNPS1, RPAP3, RPL10, RPL11, RPL12, RPL13, RPL14, RPL17, RPL18A, RPL19, RPL21, RPL22, RPL22L1, RPL23, RPL23A, RPL24, RPL26, RPL27A, RPL29, RPL3, RPL30, RPL31, RPL34, RPL36A, RPL38, RPL4, RPL5, RPL6, RPL7, RPL7A, RPL8, RPL9, RPLP0, RPLP1, RPN1, RPN2, RPS10, RPS11, RPS12, RPS14, RPS16, RPS17, RPS18, RPS19, RPS2, RPS20, RPS21, RPS23, RPS24, RPS26, RPS27A, RPS28, RPS3, RPS3A, RPS4X, RPS5, RPS6, RPS6KA4, RPS7, RPS8, RPSA, RRBP1, RRP12, RRP1B, RSL1D1, RTCB, RUVBL1, RUVBL2, S100A6, SAMD1, SAP18, SBF1, SCAF11, SCAF8, SCD5, SCO2, SCOC, SDAD1, SDF2, SDF4, SEC13, SEC16A, SEC61B, SENP3, SERBP1, SERPINH1, SF1, SF3B2, SFPQ, SGO2, SGPL1, SH3PXD2A, SIPA1L3, SLC16A1, SLC25A11, SLC25A12, SLC25A3, SLC25A4, SLC25A5, SLC39A7, SLC3A2, SLTM, SLX9, SMARCA4, SMARCC1, SNU13, SP1, SP3, SPATS2, SPTLC1, SQOR, SRRM2, SRSF5, SSB, SSR1, SSR4, STT3A, STUB1, SUZ12, SYNCRIP, TCP1, TECR, TFRC, THBS1, THRAP3, TIMM23, TIMM50, TJP2, TMPO, TPX2, TRABD, TRIM28, TRIP12, TSLIG3B, TUBA1A, TUBA1B, TUBA1C, TUBB, TUBB2A, TUBB2B, TUBB3, TUBB4B, TUBB6, UBA52, UBAP2L, UBR4, UBR5, UHRF1, UQCC5, UQCRH, UQCRQ, UTP14A, VAPA, VIM, WIZ, WTAP, XRN2, YBX1, YBX3, YLPM1, YME1L1, YWHAG, YWHAQ, ZC3H18, ZC3H4, ZCCHC8, ZFR, ZMYM4, ZNF638, ZNHIT6

Column: pone.0251684.s009.xlsx-2_Modified_Z_score_calculation-Dataset_S2_2
Genes (559): ABCE1, ACAA2, ACTB, ADNP, ADRM1, AEBP1, AHCTF1, AHNAK, AHNAK2, AIFM1, AKAP11, AKAP8, ALYREF, AMBRA1, AMFR, ANXA1, ANXA2, ARHGEF2, ARL10, ARL6IP4, ARMCX2, ASPH, ATP2A2, ATP5F1A, ATP5F1B, ATP5F1C, ATXN2, AUP1, AVEN, AXL, BAG2, BAG3, BCLAF1, BDNF, BNC1, BOP1, BSG, CAD, CALD1, CALM1, CALU, CANX, CAPN2, CAPRIN1, CAVIN1, CAVIN2, CAVIN3, CAVIN4, CCAR2, CCDC137, CCN1, CCN2, CCT2, CCT3, CCT4, CCT5, CD109, CDC42EP1, CDC42SE2, CDC5L, CEBPZ, CEP170, CFL1, CHCHD3, CHD4, CHERP, CHTOP, CIRBP, CKAP4, CLPB, COXFA4, CPSF2, CPSF3, CSPG4, CTNNA1, CYC1, CYCS, DAP3, DDOST, DDX1, DDX17, DDX21, DDX3X, DDX5, DDX54, DEGS1, DHX9, DIDO1, DKC1, DLK1, DNAJA1, DNAJA2, DNAJA3, DNAJB11, DOCK7, DPF2, DPM1, DYNC1H1, EEF1A1, EEF1G, EFEMP1, EFTUD2, EHMT1, EHMT2, EIF3A, EIF3B, EIF3C, EIF3D, EIF3E, EIF3F, EIF3G, EIF3H, EIF3I, EIF3L, EIF3M, EIF4A1, EIF4B, EIF4G1, ELOB, ELOC, EMD, EPB41L2, EPB41L3, ERBB2, ERH, ERLEC1, EWSR1, FADS1, FAM111A, FAM120A, FAM131B, FAM133B, FAR1, FARP1, FARP2, FAT1, FAU, FBL, FBLN2, FBLN5, FEZ2, FIP1L1, FKBP10, FKBP8, FLII, FMR1, FRMD4A, FTSJ3, FUS, G3BP1, G3BP2, GAPDH, GASK1B, GATAD2A, GATAD2B, GFPT1, GIGYF2, GLUD1, GMPS, GNB4, GNL2, GPR149, GRAMD4, GRB10, GRN, GRWD1, GTF2I, GTF3C5, GTSE1, H1-2, H1-3, H1-4, H1-5, H2AC12, H2AC20, H3C2, H4C1, HADHA, HAUS6, HAX1, HECTD1, HIGD1A, HMGA1, HMGA2, HNRNPA0, HNRNPA1, HNRNPA2B1, HNRNPA3, HNRNPAB, HNRNPD, HNRNPF, HNRNPH1, HNRNPK, HNRNPL, HNRNPM, HNRNPR, HNRNPU, HNRNPUL2, HOXA5, HSD17B12, HSP90AA1, HSP90AB1, HSP90B1, HSPA5, HSPA8, HSPA9, HSPB8, HSPD1, HUWE1, IDH3B, IFITM3, ILF3, IMMT, INF2, IPO9, IQGAP1, IQSEC1, JAK1, JUN, KANK2, KCMF1, KHDRBS1, KIRREL1, KPNB1, LARP1, LARP4, LMO7, LNPK, LOX, LOXL1, LRP1, LRRC41, LSM14A, LTBP1, MAGED1, MAGED2, MANF, MAP1B, MAP3K19, MAP7D1, MAPKAP1, MARCHF7, MATR3, MBD3, MCM3, MCM5, MICAL2, MKI67, MLF2, MMP14, MOGS, MRPL16, MRPS15, MRPS2, MRPS26, MRPS28, MRPS31, MRPS34, MRPS35, MRPS5, MRPS6, MRPS7, MRPS9, MT-CO2, MTA2, MYBBP1A, MYH9, MYL6, MYO5A, MYO9B, MYOF, NACC1, NAF1, NAP1L1, NAT10, NCAPH, NCOA5, NDUFA9, NDUFS1, NDUFS7, NFIX, NFX1, NISCH, NOB1, NOLC1, NOM1, NONO, NOP10, NOP14, NOP2, NOP56, NOP58, NOTCH2, NPM1, NPM3, NSUN2, NUCLEOLIN, NUFIP2, NUMA1, NUP93, OSBPL3, P4HA1, PABPC1, PABPN1, PCBP1, PCDH18, PCDHGB2, PCDHGC3, PCMT1, PCMTD2, PCOLCE, PDIA3, PDZRN3, PEAK1, PELP1, PES1, PEX5, PHB2, PHLDB1, PIH1D1, PJA2, PLEC, PLRG1, PNKD, PNN, PNO1, POLDIP3, POLR1A, POLR1C, POLR2A, POLR2B, POM121, POP1, PPFIBP1, PPIG, PPM1G, PPP6C, PPP6R1, PPP6R3, PREPL, PRKACA, PRKACB, PRKCA, PRKCI, PRPF19, PRPF3, PRPF31, PRPF6, PRPF8, PRRC2A, PRRC2B, PRRC2C, PRRX1, PSMC1, PSMC2, PSMC3, PSMC4, PSMC5, PSMD1, PSMD11, PSMD14, PSMD2, PSMD4, PSMD6, PSMD7, RACGAP1, RAF1, RAN, RANBP2, RBBP4, RBBP7, RBFOX2, RBM14, RBM17, RBM26, RBM27, RBM3, RBM39, RBM6, RBM7, RCN1, RCN2, RCN3, RIF1, RIOK1, RLIM, RNASE1, RNH1, RNMT, RNPS1, RPAP3, RPL10, RPL11, RPL12, RPL13, RPL14, RPL17, RPL18A, RPL19, RPL21, RPL22, RPL22L1, RPL23, RPL23A, RPL24, RPL26, RPL27A, RPL29, RPL3, RPL30, RPL31, RPL34, RPL36A, RPL38, RPL4, RPL5, RPL6, RPL7, RPL7A, RPL8, RPL9, RPLP0, RPLP1, RPN1, RPN2, RPS10, RPS11, RPS12, RPS14, RPS16, RPS17, RPS18, RPS19, RPS2, RPS20, RPS21, RPS23, RPS24, RPS26, RPS27A, RPS28, RPS3, RPS3A, RPS4X, RPS5, RPS6, RPS6KA4, RPS7, RPS8, RPSA, RRBP1, RRP12, RRP1B, RSL1D1, RTCB, RUVBL1, RUVBL2, S100A6, SAMD1, SAP18, SBF1, SCAF11, SCAF8, SCD5, SCO2, SCOC, SDAD1, SDF2, SDF4, SEC13, SEC16A, SEC61B, SENP3, SERBP1, SERPINH1, SF1, SF3B2, SFPQ, SGO2, SGPL1, SH3PXD2A, SIPA1L3, SLC16A1, SLC25A11, SLC25A12, SLC25A3, SLC25A4, SLC25A5, SLC39A7, SLC3A2, SLTM, SLX9, SMARCA4, SMARCC1, SNU13, SP1, SP3, SPATS2, SPTLC1, SQOR, SRRM2, SRSF5, SSB, SSR1, SSR4, STT3A, STUB1, SUZ12, SYNCRIP, TCP1, TECR, TFRC, THBS1, THRAP3, TIMM23, TIMM50, TJP2, TMPO, TPX2, TRABD, TRIM28, TRIP12, TSLIG3B, TUBA1A, TUBA1B, TUBA1C, TUBB, TUBB2A, TUBB2B, TUBB3, TUBB4B, TUBB6, UBA52, UBAP2L, UBR4, UBR5, UHRF1, UQCC5, UQCRH, UQCRQ, UTP14A, VAPA, VIM, WIZ, WTAP, XRN2, YBX1, YBX3, YLPM1, YME1L1, YWHAG, YWHAQ, ZC3H18, ZC3H4, ZCCHC8, ZFR, ZMYM4, ZNF638, ZNHIT6
